Paper: PMC8758144 (part 1 of 2)
Source: Rummagene, which extracts columns of genes from supplementary tables. Genes are given as human symbols even where the study used another organism, and not in the table's order.

Column: elife-74272-supp6.xlsx-DNA_oligos-DNA_oligos_used_in_Fig_1f
Caption: cleave the mRNAs specifically between the 5’-UTR, coding sequence (CDS), and 3’-UTR (Figure 2B, **Supplementary file 6**)  Reagent information for experiments.Lists include antibodies used, PCR primers, qPCR primers, gRNA targeting sequences, and FISH probes, and DNA oligos for RNase H experiments
Genes (5): TRB, DUSP2, EGR1, TRIM28, TRA

Column: elife-74272-supp1.xlsx-Sheet1-Unnamed_2
Caption: well as subunits EIF3C, EIF3E, EIF3F, and EIF3L (Figure 1B, Figure 1—figure supplement 1A–1B, **Supplementary file 1**)  Subunits in eIF3 crosslinked to RNA in activated Jurkat cells.Lists the eIF3 subunits, percent sequence coverage and number of identified peptides
Genes (11): EIF3E, EIF3L, EIF3H, EIF3C, EIF3B, EIF3G, EIF3A, EIF3D, EIF3I, EIF3F, EIF3M

Column: elife-74272-supp3.xlsx-APD_REP1-GeneName
Caption: observed in HEK293T cells (Lee et al., 2015; Figure 1D, Figure 1—figure supplement 1D, **Supplementary file 3**)  PAR-CLIP mapping to individual genes for each eIF3 PAR-CLIP sample.Samples are indexed in the first tab, including both biological replicates for activated and non-activated Jurkat cells. First lists the gene name and number of clusters identified. The statistics also include: Sum, sum of that statistic over all sites for that gene; Med, median of that statistic for all sites for that gene; ReadCount, total reads mapping to the gene; T2C fraction, number of reads with T-to-C conversions / number of reads; ConversionSpecificity, log (number of reads with T-to-C conversions / number of reads with other conversions); UniqueReads, reads collapsed to single copies. Also included: 5'utr/Intron/Exon/3'utr/Start_codon/Stop_codon, number of sites mapping to that annotation category; Junction, number of sites mapping to a junction between categories (coding-intron, coding-3'utr, etc.); GeneType, as described in the gene_type category for this gene in the.gtf file used
Genes (748): UBE2H, HNRNPUL1, CDR2, RAB2A, TIAL1, SNRPF, CDC25A, PRKRIP1, HNRNPK, BLOC1S5, CDCA2, ZSCAN2, CTXN1, NDUFS6, HNRNPF, UQCRFS1, HSPH1, CEP350, MAP2K3, ARL6IP1, AZIN1, PPP1R16B, H3-3B, SSBP4, ACTR2, SEC61A1, PPP3R1, TRIB1, AP5M1, SFPQ, ATN1, SLC25A25, TMSB10, SAP18, CALR, TMEM33, H2AC11, UBE2D2, SHF, KMT2D, RBM3, SF3B4, TMEM70, C6orf62, TMEM248, DCP2, NR4A1, FAU, H2AC12, AGO2, POM121, EIF1B, UBXN6, H4C11, LSM2, PHC2, CTBP1, GDE1, CYCS, ZNF316, UBL3, CIC, STIP1, UBE2N, PRKCH, PTMA, HNRNPU, CRKL, HMGA1, ARL4C, NUCKS1, BAG6, CYSTM1, XPO1, KPNA2, DDX5, TNRC18, RGCC, H3C14, H4C15, TRIB3, ARHGEF2, DYRK1A, RPS27L, H4C4, EEF1AKMT2, HNRNPAB, COX7C, POLN, BEX1, SOX4, JUND, MLEC, CLEC2B, PPP2CB, RNF11, LBR, PSMA6, NFKB1, FRA10AC1, ZC3HAV1, SRP9, PNMA1, GSTO1, HS2ST1, NAP1L1, CANX, RNF26, NBPF1, TMPO, CLK2, HPRT1, REEP4, COX4I1, UBE2D3, CFAP20, SLC25A36, YWHAE, CBFA2T3, NIPBL, ARMCX3, NFE2L1, PTBP1, TLNRD1, H1-2, DAP3, MSL2, FGFR1OP2, RFXANK, ATP5PO, RBM15B, G3BP2, NF2, ANKRD11, TOR1B, BIRC3, PSME3IP1, FAM133B, TOMM20, NR1H2, AP2S1, H2BC5, SRSF9, PTGES3, SF1, FMC1-LUC7L2, H3C10, CD69, H3C8, TRIM25, FTH1, FBXW7, CHST2, SSNA1, ZRANB2, DBF4, OGT, APOL2, CDKN2C, GCC1, TUBA1B, SAR1A, H4C6, WNK1, PSMD14, SAE1, RPL36AL, ATP5F1B, TSPAN5, RPS16, SARAF, BCL2L1, ZNF776, PPP2R5E, VPS4B, FOXK2, BACH2, MAGED1, ITM2B, UBE2G1, HAPSTR1, RPS6, MED13, CHST11, TOP2B, HDAC4, PPP4R2, H4C3, UBE2M, CSNK1A1, RHOA, H4C9, ARHGDIB, ICMT, RPL37A, HMGN2, EIF5, TRMU, COX7B, PCMT1, CKS1B, RETREG2, B2M, CDV3, ARF3, NUP153, SNRPB, CBX3, PFN1, RPL19, RBCK1, H2AZ2, SPC25, BTG1, MAPRE1, RPL38, IER3, LMAN2, THAP11, LSM14B, UBE2S, ARPC2, MEF2A, WSB1, CLTA, PCNA, ARGLU1, SLC39A9, HJURP, TRIM28, STT3B, SUB1, PKM, H4C5, RPS29, AKIRIN2, ZNG1A, H2AZ1, PHF14, SRSF11, POM121C, NUP98, CCNB1, TRIM69, UHRF2, RAB14, TUBB, TRIM56, PSMB2, EIF5A, EMB, SELENOS, ARHGDIA, BOLA2B, CCNI, PPP2CA, GPN2, MAP4K4, TMEM167A, NR2C2AP, LARP1, ASF1A, GIT1, TXNL4A, RFX1, AMZ2, NUCLEOLIN, GAPDH, ATF3, INTS15, TRA2B, STK10, ACTG1, MOB3A, HIVEP2, H4C12, WAC, H3-5, H3C4, RAB21, MAP7D1, GCLM, TUBB4B, SIGMAR1, MAZ, MKI67, NACA, HIGD2A, MANF, LDHA, PALM2AKAP2, H1-3, SPRING1, MAT2B, COX8A, KNSTRN, ARID1A, PRDX5, TAP1, RPL29, SLC7A5, USP1, BCL2L14, SETX, PSENEN, TOB2, BLM, APOL6, NUCB2, MACF1, PBX2, VCP, H2AC4, NDUFB7, CDK6, ARHGAP30, MGAT5, PABPN1, RPS2, ARL13B, UBE3A, TFPT, ARPC5, H4C1, CREBBP, UBALD2, CENPO, ELP5, PSMA5, IFI6, NACC1, ISG20L2, H2AC17, LAMTOR5, PPP6R1, LEF1, PYCR2, HAX1, RBAK, H3C7, REXO2, H2BC12, WDR1, KHSRP, RAMAC, EEF1B2, CIAO2B, GFOD1, SEPHS2, PSMD4, TSC22D4, PGK1, MAPK1, SSBP3, CKS2, ARHGAP11B, TRAF7, YTHDF1, TAOK2, WDR82, GTF2A2, CALM3, CENPL, FAM174C, CHMP2B, BATF3, MGAT2, ING1, RBM10, MRPL3, SOD1, VIM, HNRNPH3, TAP2, SF3B3, CD53, UBL5, EIF5AL1, CBX5, MFHAS1, TPX2, PRPF19, H1-5, NOP10, THAP4, H4C2, E2F6, SNRPD3, MARK2, PTPN7, UBA52, MORF4L1, ZFTRAF1, H2AX, ATG3, H4C8, MIDN, RAD23B, HSPE1, U2AF2, IER2, RSRC1, RNF13, PPAN-P2RY11, HNRNPA0, LDHB, FRMD8, ZNF12, EIF3G, H2AC7, BRD4, ADAR, PMAIP1, ARF6, STAT5A, H2AC21, SACS, E2F2, H2AC19, RNF166, ATP5PF, KIAA2013, CNBP, SDF2L1, RTN3, IRF1, DYNLL2, PNRC2, RSF1, EXO1, SERP1, COXFA4, DNAJA1, MIA2, ENO1, YWHAZ, PLEKHM1, ANKRD10, IRF2BP1, H4C13, RPL41, SLC52A2, COX7A2, DDIT4, SUMF2, CYRIB, FYN, CDK2AP1, MTHFD2, CLIC1, EXOSC3, STK11, RBBP7, H2BC15, TMEM41B, ATP2A2, RAB10, MTRR, MPLKIP, UBE2R2, SH3BGRL3, STAMBPL1, UBE2C, CNTROB, ATF1, ZFAND3, SIAH2, EIF1, ID3, H2AC14, HMGB2, FADS2, APOBEC3D, STAT6, CTDNEP1, TMUB1, DNAJC8, UBE2I, AXIN1, TBCA, MFAP1, H1-4, ARF1, UBQLN1, PATZ1, H3C15, PABPC1, SERF2, EMP3, MT2A, PPIF, NDUFC1, RBM39, ABRACL, H2BC11, TMSB4X, CKLF, NUTF2, SRSF1, DESI2, RNF44, FAM120AOS, MBD4, VTI1B, MAP2K2, CGGBP1, HCFC1, RPL10, MYL12A, H3C11, DUSP5, SET, ANP32E, EMC8, RBBP6, PHLDA1, STARD3NL, PIP4K2A, CSRNP2, H2AC8, NAXE, EIF4G2, PDS5A, PDE7A, ANKRD16, YRDC, RUNX3, EIF4G1, UQCR10, RRAGA, CEP72, RAD23A, NAA15, ELOC, DCAF7, GHITM, NCOR2, FLNA, MTA2, STMN1, VGF, PIP5K1A, ATP5MG, H3C12, SLC27A4, MAP2K1, KANSL1, GNAS, ACTB, SON, ATP1A1, H4C14, PCBP1, VKORC1, RDH10, SRSF5, TGFBR2, TAF1D, CPNE1, ATXN7L3, FBXO7, GNAI2, M6PR, UGCG, CD6, ALKBH3, ILF3, EP300, UBE3B, KDM6B, VAPA, GORASP1, COPS7B, MICAL2, EAF1, SESN2, NIT1, B3GALT6, PIM3, MAP3K2, PTP4A2, H3C2, YARS1, DCAF12, PSMD3, CHSY1, TOX, GSK3A, SGPL1, ANP32A, ZNF146, RHEB, UBE2K, SRSF2, DUSP2, YME1L1, TYMS, RMND5A, CENPW, MRPL4, EIF4A3, MDH1, H1-10, MOB1A, H2BC21, AATF, ERVK3-1, TASOR2, KPNA4, IMMP1L, SNRK, SUN2, GRB2, HNRNPD, HDGF, SNRPD1, HDAC2, NME1, H3C3, SMIM15, PPP1CC, SNRPC, H2BC12L, BCL2, CHD4, HSPA5, PYGO2, CFL1, JPT1, KDM5C, RBM38, RABL6, NMI, LAT, ABCE1, LTAP1, H2AC13, MRPL10, H2AC6, SIVA1, CBX6, RACK1, ODC1, PFKP, ZFP36L1, DENR, ZNF638, RAP2B, SRSF10, STK17B, APEX1, MAML1, TRIM27, REL, SSBP1, ZNF32, SYNCRIP, LIMD2, TMBIM6, TBC1D10B, RPL24, TRIM8, RHOG, NDFIP1, HNRNPH1, LCK, RNF14, SLC39A6, CNPY2, ZFAND5, DKC1, IP6K1, EIF1AD, SNU13, ANKLE2, ARL5B, SNRPB2, P2RY11, PTOV1, TLE3, NFATC1, VAT1, TMEM50A, BRD2, ZNF266, LARP4B, PNP, JARID2, TMED9, G2E3, NDUFA2, PPM1G, LDB1, TGFBR3, ORC2, ATF4, MBD3, UBN1, LMNB1, BCL7B, TRAPPC10, HNRNPR, CSK, CDKN1B, ZDHHC5, CCSER2, DR1, COPS3, RCOR1, ZNF547, KBTBD2, EGR1, RUNX1, H3C13, SRSF3, CD82, HSPA8, RHBDD3, ZNF714, PRDX1, RANBP1, HNRNPA2B1, RAN, CD3D, HSP90AB1, ATP5MC2, LUC7L3, UBE2J2, HIPK1, CDIPT, EIF2S1, TMEM160, ERH, PIK3R1, RPS19BP1, DCUN1D5, MCUR1, CENPA, TRIM41, AREL1, MBNL1, ARHGAP17, RNF168, ATP5F1A, FANCG, CCNA2, ZAP70, MEPCE

Column: elife-74272-supp3.xlsx-APD_REP2-GeneName
Genes (965): AUTS2, SEPHS2, BCL2L14, ANKRD10, TUSC2, SHMT2, ZBTB24, SUN2, PTOV1, HDAC2, SRSF1, TMSB10, ATP5F1C, PDIA6, VKORC1, STAT6, WDR82, SMIM15, SLC20A1, GUK1, AKAP19, CDK2AP2, SARAF, EEF2, COX4I1, MAP7D1, BTG1, ACTB, H4C9, CBX6, RSF1, UBXN6, PSMA6, UBE2J2, H2BC21, TMPO, ARF1, PIP5K1A, DCUN1D5, COPS7B, DENND4B, MEPCE, IFNAR2, CIAO1, RBM12, RDH10, UBE2C, C5orf24, H2AC20, SLC25A25, ACAP3, SLC60A2, TARDBP, CCNA2, EIF1B, SLC27A4, ARHGAP30, ADGRL1, GPBP1, B3GALT6, POM121, ATP6V0B, NR4A1, ANAPC11, KIF22, HNRNPA0, TADA2B, TRIM69, SESN2, MORF4L1, ARPC5, PPP2CA, RPS16, STYXL1, UBN1, TAF7, SLC25A36, RBM38, LRRC1, PDRG1, SEC61A1, DDIT4, PCBP1, MYL12A, YARS1, GAPDH, ATP5PF, ODC1, SPTBN1, CCNB1, SBF1, PTPN7, SNU13, TOX, SLC25A40, AHDC1, APEX1, UBE2N, CD3D, ARL5B, M6PR, MANF, TIA1, RUNX1, ARID1A, UHRF2, ANP32B, KIAA2013, CNDP2, CD82, MAP2K2, ITM2A, GTF3C5, BLM, PGK1, MAP3K2, LUC7L3, ATP5PD, CCT7, MIF, USP1, MCUR1, CLEC2B, PIM3, MEX3D, ANKRD11, TUBA1C, LSM2, ZNF800, ZBTB1, THRAP3, COXFA4, UBALD2, BEX3, HMGN1, ASF1A, ZNF672, SAE1, B3GAT3, H2AC7, NCBP2, VCP, PPP1R9B, XPO6, QSER1, LAMTOR4, AURKAIP1, NXT1, ZC3HAV1, RNF103, ZNF263, NDUFA11, IP6K2, H1-2, CDK6, NMI, RMND5A, WIPF2, NDUFV2, ABI1, KDM5C, HIPK1, MRPS24, EEF1AKMT2, SFT2D2, PTPA, TUBB, ADCY7, SELENOH, POLR2A, DLG1, AMH, HSPA5, STRAP, STK17B, CCDC200, CANX, BAG1, RBM42, PTBP1, TMBIM6, H1-5, TGOLN2, THAP11, TM9SF3, RNF166, TRMT10C, H2AC13, TUBA1B, ALKBH2, OGT, MTHFD2, RHOA, HINT1, CBX5, COQ2, TSC22D4, COX16, RAB24, GOLGA7B, NDUFA8, UBP1, KCNK5, TRIM28, RBBP7, DIDO1, CIAO2B, ARFGAP1, SAP18, RBM3, MED30, LARP4B, MACF1, SLC40A1, TAP1, HNRNPD, INO80E, CSDE1, IER2, BIRC3, TMA7, SQLE, TRIM25, VGF, CENPW, COX6B1, VGLL4, WDR6, HDHD5, H2AX, POM121C, CDR2, PHLDA1, PAFAH1B1, PRDX5, EEF1B2, ZFAND5, NDFIP1, EXO1, CDC42SE1, GNL1, RHEB, FRA10AC1, HNRNPH1, MFHAS1, GDI2, ELP5, CAPN15, PPTC7, PTMS, STARD4, RTN3, PSMB2, SMAD4, H2BC5, SCAND1, H4C8, CLK2, SLC41A1, H1-0, RPL30, RGCC, VIM, TOR1B, BUD23, TIFA, RNF14, IFI6, ZNF664, YWHAZ, PPP4R3A, BBLN, TMED4, SHC1, MAP4K4, WNK1, ARMCX3, CMC2, IFNAR1, DUSP2, E2F2, BCR, SRRT, TXNDC12, HNRNPH3, ZMIZ1, MYB, TLE3, H2AC8, MBD4, STIP1, H3C11, BSG, MRPS25, ARF6, H2AC14, PSMA7, EMC4, ZBTB18, H3C12, RACK1, MDM2, STAG1, PRMT6, SHISA5, MRPL2, FADS2, ZNF714, DHX15, SNRPB, ARPC2, TMEM248, PPAN-P2RY11, RAB14, PPP2R5E, PPP3CA, RAB10, UGCG, HSPH1, LDB1, IKZF1, MIDN, PTGES3, PRPF19, CALR, YTHDF3, MAP2K3, GPAT4, LCK, MED13, PNRC2, PDS5A, MAPK1IP1L, STK11, LTAP1, GIGYF2, RBM15B, TFDP1, ENSA, QKI, UBE2I, H4C14, PPP1R11, EIF3A, CD6, GATAD2A, GABARAPL2, GNG2, SLC38A2, EIF5A, ING1, PHC2, CDIPT, ARL13B, PTP4A1, ARK2N, LSM14B, NBPF1, H4C4, H1-3, SLC41A3, SLC1A5, RBAK, ATG101, RAB6A, ARHGDIA, ATF4, GSPT1, ZNF530, C6orf62, SRSF9, MSN, GTF2A2, C18orf32, ATP5F1B, CFL1, MOB3A, H2AC6, DGCR8, NFKB1, SIGMAR1, SSNA1, ILF3, CEP55, RPL38, TNRC18, DNAJA1, TATDN2, CAB39, ZNF316, SERTAD2, TMEM14B, ITPKB, ECHDC1, SUPT7L, H3-5, ZNF266, AMZ2, PIK3R1, PCNA, G2E3, HNRNPDL, PTMA, RPS14, OCIAD2, THUMPD3, FEM1A, POLR2H, EIF1, RAC1, BCOR, ZNF32, TAOK1, RIOK1, H2AC19, NUCLEOLIN, STAT5A, HAUS3, API5, NR1H2, MYL12B, JMJD8, SBDS, TRIB3, LBR, ZNF460, GLRX5, IP6K1, PPP6R1, RBM17, PPP1R16B, TAF3, CNTROB, TOP2B, TRIM56, PROSER1, STAU1, ACTR3, SWAP70, SF3B4, NME1, GDE1, WDR1, ARHGDIB, TMEM160, TMEM259, ITM2B, CCDC71L, CHMP2B, YME1L1, RBM39, EXOSC3, MRPS16, BPNT2, DNAJC19, LMTK2, DTNBP1, RBM6, NACA, LIMD2, PCMT1, FAM168A, CD2AP, PHF14, HSPE1, SUPT4H1, ZNRF1, RPL37A, BACH2, CPNE1, PPA1, RBM10, SRSF3, HNRNPA2B1, H2AZ2, BLZF1, LARP1, MBD3, ELOVL5, ANP32A, RPP14, MRPL52, JPT1, HMGA1, HCFC1, ZSWIM4, C7orf25, RPL29, MDH1, NFATC1, ATXN7L3, EIF2S2, MYBL2, RAB7A, TIAL1, BCL7A, H4C15, SNRPD1, HNRNPU, RFX1, ITGB1BP1, KPNA4, PHB2, PAFAH1B2, SLC39A7, DCAF7, POLA2, APEX2, MRPL4, RBCK1, ELOC, TMSB4X, MUL1, HEBP2, GHITM, H3C4, DNAJC8, R3HDM4, MAP2K1, NDUFB4, H2BC12, H3-3B, ATP5MC2, METTL23, H4C2, ENO1, RPL9, SLC39A6, ELF1, ATG4D, ADAR, H1-4, CCNYL1, UBA52, PSMA5, PI4KB, AREL1, PPP2CB, H2AZ1, CALM2, HNRNPF, ANKHD1, ORC2, SLC52A2, FAU, H3C14, H4C3, TRIM41, GLT8D1, MRPL3, RHOBTB3, PPT2, HMGN2, CDK17, PSMB9, GNA15, PBX2, CBFB, KBTBD2, G3BP2, LTB, HNRNPUL1, CELF1, OAZ1, SYNCRIP, RAB2A, WAC, CHST11, FAM168B, BRD2, HSPA4, CDCA8, MAPRE1, TBC1D10B, H4C13, THAP7, NONO, FAM120AOS, CYCS, ATP5PO, H4C12, H3C7, JUND, NR2C2AP, COX7C, AURKB, STT3B, ID3, CRKL, NIPBL, PSMD14, STK40, NACC1, FLNA, H2BC13, CLIC1, H3C10, SOX4, LDHB, FMC1-LUC7L2, APOBEC3D, REXO1, SUMO2, SET, GRPEL2, AKIRIN2, PRKD2, ERVK3-1, KANSL1, CASP8AP2, CYRIB, MTRR, CEP72, BAG3, EGR1, RAB21, ACIN1, ZDHHC5, CDK2AP1, UBE3A, SSBP1, DCAF12, ZNF428, CKS2, YRDC, UBE2D3, AP5M1, ING5, HAX1, FEM1B, H2BC11, IGF2BP1, B4GALT3, UBE2G1, FBXO5, PRDX1, GRB2, AHSA1, MBOAT7, GTF3C4, SAXO6, ISOC1, GCLM, DR1, TMED7, MLF2, MZT2B, PPP2R2A, KLC1, NAP1L1, REL, TSPAN5, VAPA, SPRING1, PAXX, SH3BGRL3, ZC3H13, AZIN1, MICAL2, TMUB1, COPS3, NCOR2, CDC25A, PHF20L1, PRPF38B, SUB1, RFXANK, MTMR4, FGFR1OP2, NPLOC4, ZC3H4, DERL1, CREBBP, CCDC90B, HS2ST1, ZNF12, CFAP20, IMMP1L, H2AC21, TPRKB, BCL2, ZFTRAF1, SLC71A2, NUCKS1, HNRNPK, MAZ, FTH1, CDKN2AIP, GCC1, CGGBP1, NIT1, REEP4, SRRM2, RAP2B, U2AF1, PDE7A, H4C11, PIP4K2A, NUP153, EXOSC6, PAFAH1B3, HEXIM1, FBXL16, SELENOW, CERS2, CBX3, KCTD13, UBE2S, CHSY1, TAF1D, TRA2B, CENPA, CACYBP, AXIN1, NUDT3, MELK, H2AC11, RANBP1, ATN1, H3C2, ALKBH5, LYSET, SENP6, RPL17, FAM220A, SRSF5, CDKN2C, REPS1, NUP50, NDUFS6, PARVG, STARD3NL, FAM174C, CLTA, IER3, TXNL4A, UBE3B, ANP32E, PMAIP1, ZNF639, SLC7A5, LRFN4, TMEM41B, PSMD3, ICMT, SRSF2, PYGO2, CD53, HDGF, GIT1, HMGB2, NHERF1, CDKN1B, SUCO, PSENEN, RPS20, ZFC3H1, MARK2, GLS, BATF3, EIF5, PAIP2, SLC25A38, CSK, CDK13, COX8A, EIF4G3, RALY, TLNRD1, TAOK2, PRKCH, ZNF146, SAMD1, HSP90AB1, SUDS3, CDV3, MFAP1, FOXK2, FYN, H3C15, BRD1, RETREG2, PURB, P2RY11, DYRK1A, MBD6, SNRPF, ACTG1, H4C1, ATP5F1A, MT2A, CSRNP2, WEE1, UBL5, INTS15, HSPA8, DAP3, AATF, SACS, PKM, HPCAL1, NDUFA2, PTPN11, ZNF189, PTP4A2, PALM2AKAP2, RHBDD1, BLOC1S5, WTAP, UBQLN1, N4BP1, EMC8, RPS27L, EIF4G2, SF1, H1-10, ATP13A3, MKI67, KHSRP, SNRNP70, FBXW7, ZNF852, DPP9, CARHSP1, RNF10, RPL10, TMEM109, MAD2L2, AGO2, SURF6, B2M, PLEKHO1, LEF1, PAXBP1, MTA2, PATZ1, PPP1R14B, HNRNPAB, CCNI, GOPC, RCOR1, PRMT1, GSTO1, ATOSA, GNAS, PNP, MARCKSL1, H3C8, PFN1, RPL24, SOS2, TRIM8, NUCB2, ZNF24, ZFP36L1, SERP1, ACTR2, EIF4A3, H4C5, ATG3, KPNA2, U2AF2, RABL6, TASOR2, CSNK1A1, TMED9, SIAH2, ARF3, KMT2D, IRF2BPL, ISG20L2, H2BC12L, STAMBPL1, CRLS1, UBE2K, CBFA2T3, FRMD8, DUSP5, SF3B3, PPP3R1, EVL, IFI16, IDI1, DYNLL2, ATP2A2, H4C6, PPP1CC, YTHDF1, NAA50, MIA2, SMURF1, SAP30L, CENPB, NELFB, RUNX3, PLPP1, TMEM50A, PPP4R2, H2BC17, ARHGAP11A, GAR1, BAZ1B, PYCR2, LRRC59, RPS29, LMNB1, RPL41, UBE2D2, ETS1, TMEM33, ARL6IP1, FBRS, RPSA, IRF1, CTDNEP1, RHBDD3, IRF2BP1, RAD23B, LAT, HAPSTR1, NAB2, CHST2, TOMM20, CTBP1, PRKRIP1, GFOD1, DDA1, SPC25, GAS7, PPM1G, DESI2, UBE2R2, APOL2, STK10, PFKP, BFAR, ZYX, TPM4, RAN, SETX, ATP6V1F, TRIB1, COX7A2, DDX5, RTN4, PABPC1, VAV1, SPNS1, MORF4L2, PARP1, EP300, EIF4G1, PSMB4, CD69, GNAI2, SAR1A, LAMTOR5, H2AC12, NFATC3, TPX2, RNF114, MAT2B, NF2, UNC50, BCL7B

Column: elife-74272-supp3.xlsx-AP1_REP1-GeneName
Genes (238): GTF2A2, PSMD14, COX8A, FAM120AOS, CORO1A, PSENEN, CBX5, UQCRFS1, H1-10, PRPF19, SNRPA1, COX7C, NUCLEOLIN, H4C14, PRKD2, ARF6, RPL10, MKI67, NBPF1, WNK1, ELF1, KBTBD2, ZNF445, ZC3H11A, LAMTOR5, EGR1, CDK6, UBE2S, SIAH2, SYNCRIP, SOX4, DCUN1D5, NFKB1, ERH, EIF1, PPP2CB, MANF, H4C15, BCL2L14, HSPA5, STARD4, MEPCE, RPS27L, BOLA2B, PPP4C, SRSF5, ADAR, HNRNPF, HNRNPA2B1, ZC3HAV1, TNRC18, APEX1, TBC1D10B, GNAS, RBCK1, H2AZ1, H4C12, GAR1, TLNRD1, PRMT5, MAP2K3, EIF4G2, TMA7, SF1, CHSY1, EIF5AL1, KDM5C, PPP6R1, M6PR, SH3BGRL3, NHERF1, RBM12, IRF1, CNIH4, MIDN, SEPHS2, UBE2K, ATG3, CTDNEP1, BRD4, UBN1, ARHGAP30, CNOT9, TMSB10, EIF5, YRDC, EIF5A, SRSF3, ZNF664, TRA2B, H2AC17, GNA15, BOLA3, ARF3, PHC2, ZNF146, RAP2B, SHF, MGAT2, PATZ1, HNRNPU, ATP5PF, USP1, ATXN7L3, LAT, ACTG1, MAP4K4, NUCB2, HNRNPH1, H3-3A, RGCC, PCNA, JARID2, RBM39, SAMD1, RMND5A, ELOVL5, TAF1D, C6orf62, UBE2R2, HAPSTR1, B2M, DYRK1A, EIF4G1, H2AC11, NDFIP1, ZNF740, H1-2, H4C13, MORF4L2, CKS1B, SNRPF, IER2, RBM42, CCNB1, H2AX, BATF3, UBE2C, SLC25A36, FAU, ILF3, H3C8, FMC1-LUC7L2, PBX2, MIF, CYCS, H2AC7, CSK, H2AC6, SCAMP3, VAPA, CHST2, MACF1, GNG5, TLE3, PIM3, PSMA6, CALR, CDKN1B, RNF4, ENO1, ANKRD10, DUSP2, STARD3NL, SRSF9, MRPL14, HNRNPR, HNRNPAB, H4C3, VGF, PHF14, ZFAND5, NUP153, PPP4R2, DNAJA1, EP300, PPP1CC, ANKRD11, CBFB, H2AC13, HMGB2, RP2, H1-4, SRSF6, HINT1, SLC7A5, SERF2, H4C1, SNRPD1, KANSL1, ATG101, ZNG1E, IER3, CENPA, CDKN2C, H4C9, RHOA, DCAF7, HNRNPA0, ACTB, STK11, H4C8, ZFP36L1, NUCKS1, MOB1A, MAP2K1, SSNA1, LEF1, RBBP6, RCHY1, TUBA1B, U2AF2, MAZ, UBALD2, GNAI2, PTMA, H4C11, CLIC1, TMEM160, JUND, SSBP1, EIF4G3, LARP4B, ARL5B, ZYX, MORF4L1, TMSB4X, TUBB, ING1, H3C2, PTP4A2, SRCAP, DESI2, CFL1, ODC1, GRB2, TPX2, NR4A1

Column: elife-74272-supp3.xlsx-AP1_REP2-GeneName
Genes (236): PFN1, LMAN2, VGF, RAN, SRRM2, RTN4, H2AC20, CTDNEP1, SF1, ADAR, VAPA, H2AC13, UBL5, HNRNPL, TRIM28, HNRNPH1, TLE3, COX4I1, GSPT1, YWHAZ, STIP1, MORF4L2, ICMT, LAMTOR5, LAMTOR1, CBX3, HDHD5, PATZ1, PPP4C, RBM12, COX7C, ITM2B, HNRNPA0, CDR2, STK17B, PIP5K1A, CTBP1, SRSF9, MYB, LAT, EIF4G1, RBM39, EIF5, MRPL3, H4C6, SSB, H2AC6, DUSP5, CDCA8, ARL13B, RAC1, PMAIP1, CLIC1, CBX5, PTMA, HMGB2, UBE2G1, HNRNPC, NUCLEOLIN, ZNF202, LMNB1, HNRNPAB, FMC1-LUC7L2, LSM2, EEF1AKMT2, PRDX1, ELOC, UBE2N, PFKP, DCUN1D5, KDM5A, MKI67, SSBP1, SNRPD1, EIF1, UBE2K, MIDN, H1-10, MGAT2, PPP2CB, TRA2B, PCBP1, FEM1A, TMPO, GAR1, LARP4B, YRDC, MRPS16, H1-5, ATP5F1A, MTA2, CRKL, OGA, MORF4L1, RPL10, HMGN2, MARK2, HDGF, ATG3, CFL1, PPP4R2, H4C14, CENPB, VCP, CALR, VIM, LEF1, H2BC11, H2AC14, MEPCE, H3C2, SSNA1, TPX2, NDFIP1, GNL1, SH3BGRL3, KBTBD2, HNRNPA2B1, TUBB, CD6, PAK2, H2AC16, ARF6, CYCS, UBXN6, HEXIM1, NUCKS1, MAP7D1, ANKRD10, TBL1XR1, H4C8, UBALD2, ILF3, RNF34, MBD3, SRSF3, MAP2K3, GNAS, SNRPB, USP1, SNRPF, H4C4, PPP1CC, HMGB1, PDS5A, TAF1D, SDF4, H4C1, SMAD4, HSPA5, MYL12B, H3C14, SET, DCAF7, PKM, ARPC1B, PBX2, BCL2, U2AF2, EIF4G2, SUGT1, CHST2, STK11, SF3B4, RILPL2, KRT10, RPS27L, DUSP2, ACTR3, ERH, DDA1, ATP5PF, SLC7A5, UBE3A, H1-4, NR4A1, UBE2I, SESN2, H2AX, CDK6, TMEM160, NIPBL, UBE2R2, CDKN1B, H3-3B, CKS1B, SOX4, GOPC, SHF, PPP6R1, ARPC5, RBM17, GUK1, MAT2B, CPNE1, PIM3, H2AC19, NME2, CHSY1, SLC25A36, RHOA, TAOK2, ARF3, EP300, H4C5, B2M, JUND, ZFAND5, EIF5A, ENO1, NABP2, PSMD14, TMSB4X, MAZ, H3C15, UBE2S, H4C9, SYNCRIP, H4C15, H2AZ1, DYRK1A, H2AC11, BUB1B, H4C12, SARAF, UGCG, ARL6IP1, PHC2, RMND5A, H1-2, TYMS, MAP4K4, PHF14, PTP4A2, EGR1, GNAI2

Column: elife-74272-supp3.xlsx-AP2_REP1-GeneName
Genes (208): ATG3, ATP2A2, MIDN, MED13, FYN, UBALD2, G3BP2, SERF2, PRKRIP1, PSMA6, MANF, ARL6IP1, H3C2, PATZ1, HMGN2, EIF5, TNRC18, CALR, UBE2S, SNRPD1, H4C14, ZFAND5, NDFIP1, RPL10, DUSP2, TMSB4X, H1-5, TMED9, CHST11, TAOK1, RDH10, NBPF1, SLC1A5, EIF4G1, TRIR, TIAL1, LMAN2, PKM, SEC14L1, COX8A, H2AX, H1-0, H4C9, KMT2D, PFN1, VIM, ING1, CDK2AP1, CDKN1B, HSPB1, ITM2B, BZW1, SET, FMC1-LUC7L2, MSN, CENPA, PMAIP1, VCP, AGO2, MAP4K4, PUM2, ZC3HAV1, H1-10, H4C3, CIAO2B, CSNK1A1, TUBA1C, HMGB2, PSENEN, NR4A1, CKS1B, VGF, H4C8, CTDNEP1, CBFA2T3, EIF5A, H2AC16, TUBB, HNRNPH1, USP1, WDR26, SLC71A2, H2AC13, APEX1, UBXN6, IER3, CHSY1, PNRC2, MEPCE, MBD3, LAT, MKI67, PTP4A2, H2AC17, ARL13B, SLC7A5, H2AC7, H4C1, HNRNPAB, MAT2B, KLC1, FAU, H3C14, CHST2, ENO1, HNRNPA2B1, H4C11, H4C5, PPAN-P2RY11, H2BC12, ACTG1, STARD3NL, PPP4C, PPP4R2, RBM39, MAP2K3, PBX2, H3C15, LAMTOR5, CYCS, POLR2A, ATN1, WDR6, RPL38, SPC25, DYRK1A, SSNA1, EGR1, CD82, TAF1D, CDK6, B2M, ATP5F1A, CLIC1, CD3D, PUS1, SMARCB1, U2AF2, PRDX1, SF1, FUS, VAPA, RBM42, WNK1, FTH1, H3C7, ACTB, ZNF207, NDUFS6, CCNA2, GNG2, EIF1, MYB, CLEC2B, STMN1, BCL2L14, CD69, HSP90B1, AURKA, ARF6, NUCKS1, SERP1, RHOA, RTN4, P2RY11, PIM3, H1-4, LARP1, H1-2, STIP1, ICMT, PGK1, GNL1, RFXANK, CBFB, OGT, CNTROB, TRIM28, CFL1, PHF14, HNRNPA0, ELF1, H4C12, SPTBN1, SRSF3, HSPA5, CCNB1, TEX14, MORF4L1, MGAT2, CDKN2C, CBX3, ZFP36L1, TRA2B, GNAS, UBL5, H2AC6, NUCLEOLIN, H2AC14, EIF4G2, LEF1, SNRPF, SOX4, DCUN1D5, PTMA, CHTOP, TLE5, PDS5A

Column: elife-74272-supp3.xlsx-AP2_REP2-GeneName
Genes (198): RPL8, USP1, LARP4B, PUS1, H4C1, HAPSTR1, SLC7A5, H2AC7, H3C8, IER3, H2AC17, RRAGA, RBM42, DYRK1A, H2AC19, ACTB, PDE3A, PHLDA1, SNRPD1, ARMCX3, MAT2B, STK11, YWHAZ, PRDX1, PNRC2, SAP30L, IER2, CDKN2C, SNRPF, SF1, TAOK1, VAPA, WDR26, ID3, ZFP36L1, UBL5, P2RY11, RMND5A, RAB2A, MOB1A, CDK6, MIDN, H2AZ2, ATG3, PPP6R1, PYCR2, RPS16, RFXANK, CDK2AP1, ARF6, MAP4K4, H3C4, MAP2K1, RBM39, UBALD2, PBX2, H3C15, APEX1, PIP5K1A, ENO1, B2M, ZNF445, FMNL1, VCP, H3C11, CFL1, TRIM28, HNRNPUL2, HSPA5, FMC1-LUC7L2, RNF167, SERF2, ANP32A, VGF, DUSP2, H4C5, TUBA1C, H4C9, SLC1A5, H3-3B, U2AF2, PSENEN, CLIC1, NUCLEOLIN, GAR1, RPS27L, FBXW7, EIF4G2, SMARCB1, FRA10AC1, PRKD2, TAF1D, DCUN1D5, ASF1B, H4C11, PCNX3, HDGF, ARL6IP1, H1-10, TMED9, UBE2S, MKI67, H4C12, STMN1, LAT, ING1, DNAJC8, HMGB2, PDE7A, SEC14L1, PHF14, HSP90AB1, RGCC, SOX4, PKM, FUS, H3C7, EIF1, H1-0, H3-4, ZC3HAV1, DDX39B, PRKRIP1, SNRPB, CD28, RAN, CSK, CNOT9, CHST11, H2BC12, CCNA2, CHSY1, ZNF316, CD3D, HMGN2, UBXN6, CHST2, ELF1, GNAS, CKS2, PMAIP1, NUCKS1, CD69, ATP5F1A, ATP2A2, H2AZ1, EIF5A, CTDNEP1, MORF4L1, SET, H3C14, H4C8, MEPCE, PSMB2, LTAP1, H2AX, CBX3, PIM3, TRA2B, LAMTOR5, HNRNPAB, H1-4, RPL38, MAZ, KMT2D, MAP2K3, MT2A, MYB, PTMA, H1-5, CAB39, EGR1, GTF2A2, LEF1, TUBB, CCNB1, LARP1, BATF3, PPAN-P2RY11, MANF, NR4A1, TMSB4X, H2AC6, DCAF7, PABPN1, CSNK1A1, HNRNPA2B1, H3C2, OGT, PSMA6, MTA2, ATP5PF, DLG1, HNRNPUL1, STK4, MSN, NBPF1, HNRNPA0

Column: elife-74272-supp3.xlsx-NPA_REP1-GeneName
Genes (132): CSK, HNRNPF, RACK1, HMGN2, PPP6R1, H1-10, HDGF, HSP90AB1, EIF4G1, NUCKS1, TAF1D, PATZ1, RPL38, HSPE1, H1-3, H2AX, U2AF2, SET, ADAMTSL3, H3C12, ATP2A2, SLC7A5, H4C15, TOP2B, LARP1, SF1, CALR, RNF187, H2AC13, CDIPT, MIDN, PAFAH1B1, H4C8, PSMA6, RBM39, SLC25A36, H1-5, SNRPF, H4C5, H3C7, TUBA1B, PCNA, ANKLE2, WDR1, RMND5A, HMGA1, YME1L1, LMNB1, CDC25A, H2AC4, UBE2D2, SRSF3, ATN1, COX8A, INTS15, VKORC1, GNAS, CKS2, OAZ1, RPS27L, B2M, ATF4, GSPT1, LEF1, PFN1, UBE2I, TUBB, KDM5C, ILF3, REXO2, EMC8, CDK6, CORO1A, RCHY1, CFL1, SRSF2, H2AZ1, LTAP1, H4C1, GRB2, CDK4, NBPF1, HNRNPD, UBL5, H4C11, H2BC11, MEPCE, H4C2, ACTB, H2AC6, SERP1, ZFAND5, CFAP20, PTMA, CCNB1, EIF1, VAPA, SOX4, TRIM28, LAMTOR5, HNRNPAB, PRKACA, ACTG1, H3C8, DYRK1A, PRDX1, VCP, TAOK2, MAF1, LBR, FARSA, PGK1, H3C15, ARPC2, MYH9, FAU, FMC1-LUC7L2, UBN1, H3-3B, MAZ, PTGES3, RAD54L, MKI67, ANP32A, H4C14, ATP5F1A, CLIC1, UBE2S, GAREM1, H1-2, EIF5A, ACTR3

Column: elife-74272-supp3.xlsx-NPA_REP2-GeneName
Genes (132): NUTF2, FMC1-LUC7L2, OAZ1, TAOK2, ATXN2L, WDR1, SNRPF, RCHY1, TAF1D, COX8A, H3C7, CLIC1, EIF4G1, HNRNPA0, H4C11, EIF1, PRKACA, UBE2S, ATN1, LMNB1, H4C1, UBL5, ANP32A, MAF1, RPS27L, SOX4, MIDN, H3C14, LBR, NBPF1, TUBB, H2AC13, DYRK1A, H2AZ1, SLC71A2, CSK, H4C12, H4C8, NUCKS1, RAB21, PGK1, H2BC11, VAPA, RAC1, PCNA, MAT2B, EIF5A, TUBA1B, H2AC19, H1-5, INTS15, H1-2, CFL1, SF1, RPL38, SET, H3C8, RHEB, SLC1A5, HSPE1, ILF3, CLTA, H3-5, ATF4, TUBA1C, CCNB1, PDXP, CFAP20, REXO2, H3C12, HNRNPAB, ELF1, ACTG1, MYH9, SRSF3, HCFC1, CDK4, LEF1, COXFA4, H4C15, H1-10, PTMA, H4C6, SNRPB, H3C15, B2M, FRMD8, RACK1, ACTB, TOP2B, H1-3, HMGA1, HNRNPD, LTAP1, CORO1A, CTDNEP1, H4C14, UBE2I, UBE2D2, ARPC2, TRIM28, LARP1, H3C2, RBM39, CDK6, VCP, PSMA6, HSP90AB1, RPL18, ITM2B, ACTR3, FAU, PTGES3, FARSA, FLNC, H4C4, CALR, H2AC6, YME1L1, HMGB2, DDX5, EMC8, CBFB, CKS2, RPL29, LAMTOR5, MAGED1, HNRNPF, PAFAH1B1, RMND5A, H4C5, TRA2B

Column: elife-74272-supp3.xlsx-NPB_REP1-GeneName
Genes (615): JTB, FOXJ2, EOLA2, DESI2, CDK1, INPP4A, TSNAX, H2AC19, H4C5, XPO6, ZFTRAF1, HSPA8, FLCN, UBN1, TYMS, SUMO2, IFT27, EDC4, LAT, COX16, RBM12, PPP6R1, SCD, OXSR1, NFKB1, H4C3, HNRNPK, CAPNS1, H2AC13, NUCKS1, RPL24, SF3A2, CD1E, AKIRIN2, CCNB1, MCMBP, H2AC25, H1-5, CSK, MLF2, DR1, RPL9, MRPS24, APH1A, SLC25A36, PRPF38B, HAPSTR1, AFF2, CDV3, PPP3R1, RAB2A, CTXN1, RNF187, BRIP1, CD3G, BRPF1, H1-10, ATP6V0B, SNRPD3, RPL38, HDAC2, RBBP6, DDX17, ID3, PCLAF, PSMB2, RPL29, PTP4A2, SPRTN, FAM133B, ABRACL, KBTBD2, IRF2BP1, UBE2M, RPLP1, PSMA6, PRDX1, MAP2K1, ZNF316, KDM5C, ATF7IP2, SUPT7L, TRIM28, HMGN2, GNAS, BRD2, RBM14-RBM4, SND1, MBNL1, CRY1, SRD5A1, NDUFA2, STARD3NL, GCLM, SPTBN1, TNRC18, SNRPF, SRSF6, BAG3, PHF23, RAB21, H2BC17, EIF5A, CNOT1, DYRK1A, CRKL, MED30, ANP32E, BAG2, PBX2, EIF2S1, HCFC1, C2CD2L, SKA3, PYCR2, MYC, MAP4K4, PTGES3, SF1, ATP6V1H, HNRNPF, H3C10, CDK2AP2, H3-5, TIMM10, UBR5, SMARCD2, PCBP1, SLC52A2, ATP6V0C, CDK4, COXFA4, VCP, ZC3H4, CDC42SE1, LDHB, HMGA1, BCL2L14, LMNB1, ASF1A, YME1L1, RMND5A, H2AC16, JPT1, CFL1, EMC4, KCTD13, RPS5, RPS6KA2, KIFC1, CNPY2, SOS2, PPP4R2, RAB7A, PCBP2, GRB2, PQBP1, BUD31, YTHDF1, SERP1, LBR, HNRNPU, GPN2, ZC3HAV1, GYS1, PRKD2, MTA2, EIF4A3, KANSL1, SLC7A5, RRM1, PKP4, LARP1, MARCKSL1, STIM1, SRF, LAMP2, POLA2, H2AC6, COMT, DNAJA1, ELOVL5, TOP1, MRPL4, ADAMTSL3, H4C8, STMN3, CDKN1B, OSER1, POLR2B, ITM2B, NUCB2, POLR2G, TAF1D, HSP90AB1, H2AC7, VAPA, ALDOA, H2BC15, UTP3, TLE3, CDK6, MIF, DYNLL2, H2BC11, DDX5, SARAF, TUBB, KHDRBS1, UBE2K, TMEM50A, RTN4, ZBTB22, CKS1B, PGK1, RALY, ANP32B, CCNB2, KDELR1, RBCK1, EIF4G1, CDIPT, CTDSP2, ABHD17B, H2AC11, NDUFB6, AMPD2, RACK1, CTDNEP1, SRSF1, REXO2, H4C14, MAP2K3, CKS2, ATP5MG, EXOSC6, GMNN, CALR, NPM3, CD47, GMCL1, HSPA4, CNBP, H3-3B, POM121, HSPE1, PDE7A, CLPX, POLR2A, RPS16, UQCRH, ADAR, NEK7, HS2ST1, PRDX5, ETV6, VAC14, ATP5MJ, RPS27L, EDC3, RABL6, REEP4, H3C4, RANGAP1, PRKCH, BPNT2, HNRNPD, PFN1, RHBDD3, RAB5C, PNPLA2, NHERF1, CREBBP, ALKBH2, KLC1, ZFAND5, ELOC, SOD1, PNP, ADGRA3, PRPF8, EIF6, RBM33, CLTA, AZIN1, SLC25A40, PHF14, CYRIB, MAPK1IP1L, MEPCE, PID1, CBX1, AKAP19, PSMD3, PICALM, CAND1, SELENOH, SIAH2, BTF3, H3C8, TRIM27, FAM168A, CHI3L2, APEX1, SRRT, MID1IP1, USP1, H3C2, PSMA4, H2AX, H4C15, PTBP1, RPS20, MAF1, DCAF7, ATN1, SET, SEC11A, RNF167, TMCO1, LAMTOR5, H4C11, HNRNPAB, SMAD4, ARHGAP30, H4C1, TLE5, ATG101, NBPF1, IL4I1, MKI67, SSBP1, HES4, MCM7, NXT1, CDC25A, NOAZFP, CFAP298, CCNA2, PI4K2B, H2BC12L, KMT2D, CNOT8, EIF1, CNTROB, UBE2D2, DUT, YTHDF3, PRPF19, GDE1, MBD3, FBXL3, RBM10, TOP2B, UBQLN1, PCNA, HNRNPA0, AMZ2, KIF5B, ARID1A, CNOT9, INTS15, VPS33B, CENPA, PAFAH1B1, PPP2R5A, GAPDH, ZNF134, FTH1, H3C7, VPS4B, ACTB, FYN, EMC8, RBM3, SAMD1, UBL5, ZNF684, ZNF800, UBE2S, KPNA2, RFC5, EEF2, PSMA5, B2M, MFF, CPNE1, TUBA1C, PPIA, MSL2, MYO7B, H3C15, C9orf40, P2RY11, RPS2, STK11, HNRNPC, SNRPD1, THUMPD3, NUCLEOLIN, HSPBP1, SELPLG, MAPK14, CPOX, TMSB4X, MSN, WAC, DBN1, PIM3, SF3B3, H2AZ1, C6orf62, ATP5PF, USP13, DNAJC5, H2AC17, MORF4L1, PPP2CB, ZFAND4, TMPO, FMC1-LUC7L2, CENPW, UBE2G1, SRSF3, UAP1, CD3D, UBE2R2, RAB14, U2AF2, H1-2, ZNF263, PABPC1, LRRC59, CALM2, CFAP20, SPON2, WNK1, PPP1R14B, SLC1A5, RBM26, SLC27A4, RANBP1, RPLP2, MT2A, LEF1, LAGE3, ARL6IP1, LIMD2, ATP5MC3, ARF6, YWHAZ, MRPS25, TNFRSF1A, RHOA, CDCA2, H3C14, PHB2, TMEM41B, ATP5F1A, H2AC14, EIF1AD, SLC71A2, PRPF3, ADISSP, TMEM160, ATP2A2, CACYBP, ANP32A, RBM39, FDFT1, TAF7, ZNRF1, TRA2B, RPL17, LARP4B, ENO1, XPO1, PABPC4, NCAPH2, ARPC5, PSME3, CUTA, SPCS1, HNRNPH1, AURKA, AHSA1, G3BP1, PCMT1, MAZ, PSMF1, ATG5, ISG20L2, RPL36AL, TIAL1, SLC20A1, COX7C, TUBA1B, U2AF1, SRCAP, STARD7, NUTF2, CENPB, ENY2, DCUN1D5, CDKN2C, HSPH1, AIF1, ACTR3, STIP1, HSPB1, RPL5, YARS1, GMPPB, PTMA, TMSB10, ACTL6A, PHC2, NPM1, SLC16A1, RER1, LTAP1, PAFAH1B3, ATP5MC2, TPX2, HNRNPA2B1, SSNA1, NF2, PPIL1, DEXI, RAB10, UBE2I, CBX4, HSPA5, RPS21, DOHH, MYH9, EIF5, ARFGEF1, PDE6D, SUB1, MUS81, KRTCAP2, EIF4G2, MRPL52, SPC25, CLIC1, SSB, CIC, YTHDF2, TARDBP, VIM, MIDN, WDR1, LDHA, HNRNPLL, ADGB, KHSRP, DDAH2, FADD, E2F2, SRSF2, MAPK1, PNRC2, MTHFD2, DTNBP1, HDGF, CSNK1A1, UHRF2, PATZ1, RRAGA, PCNX3, RUNX1, HMGB2, COX8A, UBE3A, AATF, DHX15, RPL41, SRSF5, SIVA1, SOX4, COX6B1, ACTG1, PSMA7, TIA1, PKM, CCDC47, H2AC20, H2AC8, SH3BGRL3, TAOK2, SNRNP70, KPNB1, FAU, ZNF146, RTN3, RPL10, ITM2A, MAP2K2, MRPL3, PMAIP1, DARS2, POM121C, MAP3K11, FADS2, FBXL19, NUP153, COX7B, CHST2, H2AC12, ILF3, EP300, SSH2, UBE2J2, MTX2
